Paper: PMC6134752
Gene lists read by software from the paper's tables and supplementary files (Rummagene). Names were converted to human gene symbols, whatever the organism studied; row order is not kept.

Column: 12917_2018_1583_MOESM1_ESM.xls-Fayoumi_2DPI-Symbol
Caption: having a positive activation z-score of 2.0. Two genes in this pathway, LAMA4 and COL4A**1**  List of DEGs produced by edgeR for all contrasts presented in this study. (XLS 173 kb)
Genes (10): DNALI1, MANEA, GUCY1A2, FADD, MSC, RPL14, MGAT5B, SLC24A3, MAPK15, PRKCD

Column: 12917_2018_1583_MOESM1_ESM.xls-Leghorn_2DPI-Symbol
Caption: having a positive activation z-score of 2.0. Two genes in this pathway, LAMA4 and COL4A**1**  List of DEGs produced by edgeR for all contrasts presented in this study. (XLS 173 kb)
Genes (21): RPN2, TMEM68, RAE1, KTI12, ATP10D, NFE2L2, CNPY3, BARX2, EMC6, RB1, VIL1, GOT1, SMCR8, DNALI1, PGM5, TAFA2, RASA3, NRXN1, SRGAP2, MAPK11, SPART

Column: 12917_2018_1583_MOESM1_ESM.xls-Fayoumi_6DPI-Symbol
Caption: having a positive activation z-score of 2.0. Two genes in this pathway, LAMA4 and COL4A**1**  List of DEGs produced by edgeR for all contrasts presented in this study. (XLS 173 kb)
Genes (9): TAFA2, MPP3, KCTD9, PRKCD, HMGCL, CABIN1, PRLR, INCENP, RGS2

Column: 12917_2018_1583_MOESM1_ESM.xls-Leghorn_6DPI-Symbol
Caption: having a positive activation z-score of 2.0. Two genes in this pathway, LAMA4 and COL4A**1**  List of DEGs produced by edgeR for all contrasts presented in this study. (XLS 173 kb)
Genes (132): LMX1A, IQCB1, FADD, MAP3K1, SIAH3, ST3GAL4, CDC23, ARSK, ALDH9A1, RGS2, KCNA4, TENT5D, GUSB, FAM13B, GNB1, HTR1E, TNFRSF13B, IFT25, WDR89, SLC18A2, CS, FRA10AC1, POLR2H, ATP13A3, CFDP1, TYRP1, ITCH, SLC24A3, ACBD7, COL9A1, ACOT2, ASAP1, KIF18A, CD38, VSIG1, UBQLN4, APP, GLMN, PIGU, MAP6, ADAMTS14, HHIP, RAB30, MAOB, FOXO3, PDILT, SMPX, AGMO, NSDHL, PCDH9, GC, RHOF, TMEM50B, DNALI1, FAM120B, ACAD11, FABP1, CEP85L, DTD1, UAP1, APC2, GRIA3, MYO1F, TSHR, MEF2D, GALNT14, ANKRA2, IGSF6, PAWR, AHSA1, LVRN, COL21A1, OLFM4, CARS1, CRTAC1, OPN3, ADGRL2, DCTN5, LRRC28, TSR1, PTGFR, UBAP2, CTRC, CERS5, NDUFB3, DROSHA, HPRT1, KIF14, SOX7, RPL14, RPS6KA6, TMEM230, NTMT1, ROMO1, LAMA4, GGT1, GCHFR, IL11RA, ARMC2, CHRNA3, TBC1D20, ATP11C, UST, TPGS1, PRKAA1, NR5A1, ABCB6, ATP11A, COL4A1, OSBPL5, PDZK1, ICA1, RPL7L1, GJC1, BMPR1B, PPARGC1B, MICALL2, NHERF2, TTLL7, INPP5E, WNK2, WWC1, SLC35F1, ZFHX3, H2AC20, IL22, CABIN1, MIF4GD, ITGA1, SFRP1, RFC1, ZBTB8B

Column: 12917_2018_1583_MOESM1_ESM.xls-Fayoumi_10DPI-Symbol
Caption: having a positive activation z-score of 2.0. Two genes in this pathway, LAMA4 and COL4A**1**  List of DEGs produced by edgeR for all contrasts presented in this study. (XLS 173 kb)
Genes (160): ATF2, TMEM11, ESD, PIGS, KCNA4, SLC29A4, CCNY, UBAP2, IL18R1, GCHFR, CS, RGS2, CHN2, DTD1, RPLP1, NSDHL, DCTN5, OTUD7A, IFT25, EYA3, SOX7, VTN, TMEM50B, ITIH2, ATP5MC3, CPPED1, VWC2L, PRLR, INTS2, ADGRL2, AHSA1, RAB39B, LAT2, SLX4, SYT16, RPS26, RAC3, LMX1A, CSDE1, IQCB1, VSIG1, GNB1, ETS1, UAP1, PDILT, ENO1, WDR89, HAUS6, RNF170, USP8, CIAO3, TMED3, WRAP73, CARS1, WDR1, CD247, PPTC7, SMPX, ACSL5, MLLT6, ZAR1L, BMP8B, RPL3L, IFNAR1, IL22, LAMA4, AOC3, HPRT1, ST3GAL1, ELOA, ARSK, AHCY, CDC23, GJC1, DPH1, ATP10D, BATF3, ANGPT4, UBQLN4, CIDEA, CFAP52, HMGCL, MELTF, SUSD2, GRIA3, TSR1, NOAZFP, SERINC3, PRKCD, PGM2L1, SMCR8, MASP1, SHQ1, ESR2, PPT1, MLST8, FABP1, MAP6, CRTAC1, CABIN1, FAF2, ASAP1, ZBTB8B, COL21A1, MCM10, SCN2A, IFT56, TBC1D20, TIAL1, ST8SIA5, TNFRSF13B, ANKRD52, CBLL1, TUBA1B, INTS14, NPAT, NOPCHAP1, MAP7, EEFSEC, MICALL2, RAB27A, STK4, ALDH9A1, INPP5E, RUVBL1, FOXO3, UNC45B, MAP3K1, RFC1, CYP21A2, IL11RA, MCM6, ACAD11, ITPRIP, DNAJC9, TTLL5, TRMT1L, ACSBG2, RC3H1, ACOX1, WAPL, DDX1, SLC35F1, NPY1R, PACC1, NHERF2, PDZK1, PEX7, FGB, RHOF, ITGA1, SAMM50, HDAC9, PTGFR, UGGT2, DBH, RD3L, TMT1A, TPM1, PAX6

Column: 12917_2018_1583_MOESM1_ESM.xls-Leghorn_10DPI-Symbol
Caption: having a positive activation z-score of 2.0. Two genes in this pathway, LAMA4 and COL4A**1**  List of DEGs produced by edgeR for all contrasts presented in this study. (XLS 173 kb)
Genes (8): SOD2, MCM10, ANGPTL3, DNALI1, CS, RPL14, ROS1, EYA3

Column: 12917_2018_1583_MOESM1_ESM.xls-Interaction_2DPI-Symbol
Caption: having a positive activation z-score of 2.0. Two genes in this pathway, LAMA4 and COL4A**1**  List of DEGs produced by edgeR for all contrasts presented in this study. (XLS 173 kb)
Genes (743): TXNDC9, VLDLR, SETBP1, DLG5, RPS15, RNF111, SOCS5, GMPPA, COMT, KALRN, CCDC59, USP8, SNAPIN, CADM1, ABCF2, NMRK2, CDH22, VPS26B, ODAD4, MMP28, CDC123, PTGES, RABGAP1L, SNRPG, SLC25A19, SDF4, GPHN, TGFBR1, CD276, GGT1, FRRS1, WNT16, MYL1, PPP2R2B, ATP6V1H, XRCC5, OTOR, NAT10, HSD17B11, TRPM7, ACER2, GRHPR, CMTM8, CMPK1, DGKD, SDHA, GUK1, FGR, MYH2, TNNI3K, NDUFS6, FKBP9, RAD51, PARPBP, SLC2A13, SRM, HGD, TMEM138, BICD2, IQCJ-SCHIP1, GATAD2A, MYMK, CAPN15, COL19A1, KLHL6, HAGH, TRMT61A, UBE3C, FAM171A1, CHMP2B, RPP25L, HPSE, POP4, PAX9, G6PC2, SIRT1, PSD, LRP3, CRLF3, RNF216, AAR2, TUBA4A, CUX2, UNC13B, AP4B1, DMRT2, RNF169, LRRC1, MAPDA, SHC3, CHADL, FERD3L, CCNY, FARSB, DIPK1B, SPRY3, DPY19L1, CYP1B1, ATP13A3, PALM2AKAP2, HIP1R, SLC39A8, NOVA1, NR2C2, BLNK, SLC22A23, PSMD5, ANGPT4, NXPH3, ERMARD, DUSP29, ATP10B, KLHDC3, ASAH1, PSMB7, SGSM3, CDK13, FGA, FBXO22, AUH, B4GALT7, CAV2, GRHL2, METTL13, ATP6V0E2, ADD3, ATP10D, CLBA1, SIRT6, ZFYVE9, TMED8, AAMDC, RAB34, TFB1M, AP3M2, MLLT1, TLR2, GNA13, RNF152, TECTB, ELOVL6, TRIP4, B3GAT2, STX6, WBP1L, FAM163B, PPP1R14D, XPO7, FNDC9, ZC4H2, JAG2, SUPT20H, AADACL4, NINJ1, CYB561, SEC14L1, CNR2, H2AC20, CCDC82, ELOVL1, RGR, ABCG1, MORN4, RCL1, PDCL2, TAF8, PLCB4, AACS, NMI, GRK3, RAB9B, TES, TMEM266, MPV17L2, HRAS, SIKE1, HAUS2, CSGALNACT1, RNF166, IL33R, DNAJC3, RAB5C, ACOX3, CARD9, UPB1, INS, EPCAM, OR5J2, MED1, CYFIP2, ANO4, SEPSECS, AADAT, GAPDH, DDT, TTPA, FBXL14, METAP2, RHBDD2, PITPNC1, PTPRM, POU2F1, DGKB, SEMA3E, ZNF423, JAZF1, GNPNAT1, CYP11A1, ABCC9, CMAS, FAM149A, IRAK1BP1, GGA1, ATP6V0A1, TMEM121, GAL3ST2, TTC36, GLCCI1, POLR3H, MYO5C, HIVEP2, PPM1G, PTPRK, PLEKHM2, KIAA1549, IL13RA2, TUBA3E, EEF1A1, CLSTN3, SDC4, LCA5L, C2orf42, ACOT2, CCNL2, CYP27C1, YIPF7, ZPLD1, ATP2A3, GPX2, CNOT2, STK4, ABITRAM, RBX1, OPN3, SLC2A5, MPHOSPH10, TRMT6, GNAI2, PRPF38A, EMX2, RAB30, H4C15, NFKBIE, RPL30, VASH2, IKZF3, HBP1, DARS2, NKTR, KANSL1, FBXO42, YWHAB, ASPM, MRPL3, LRAT, MIX23, PTPRG, CEP43, ERG28, NME7, GRPR, CHMP7, SSTR1, CIPC, SLC12A7, MAD2L1, SAP30BP, PANK4, CKB, USP16, RSBN1L, GPR37L1, KLHL18, BORCS8, RPL3, MDH1, LTAP1, FOXN3, MAN2B2, IGFALS, ATP6V0B, HLA-A, PAIP2, ANAPC16, ARRDC2, VANGL1, CLDN25, WDR36, CASD1, MRPL18, RMND1, MCCC1, ZNF280D, NECAP2, ADH5, BNIP2, ZFYVE21, PLPP4, HBS1L, MED9, MYORG, PPP2R2A, FAM110B, LIN28A, RNF220, CCDC28B, KCTD9, NAT1, UBE2E3, KANK1, NPY1R, SLC24A2, CLRN1, CYB561A3, ATP5PD, MIS12, GLRX2, CNOT8, KCTD18, MSANTD4, HSPA12A, GPR161, PHTF2, ECHDC3, MT-CYB, HKDC1, PARP4, PTRH2, DYRK1A, NUTF2, IL20RA, ZBTB43, DCLRE1A, RPAP3, SELENBP1, ENG, ART1, PPEF1, DLX6, SGPL1, BRD8, RASGEF1C, ERN1, TWSG1, SLC6A17, ABCB11, PTDSS2, NUDT21, EDF1, UBQLN1, IL20RB, NFIC, EMC3, SIRPA, MED12, SLC25A13, MAEL, MAD2L1BP, PPIP5K2, FNTB, UBAC1, TMEM216, GMPR, CD47, SYT12, CDC14A, BOLL, LIG4, DPH7, NUP93, TRPC5, EDEM1, STAT1, MAPRE1, NPAT, NAMPT, DACH1, BLK, PRKRIP1, PPP6R2, DCAF7, C1orf52, CBL, KIAA1143, CIDEA, SLC46A2, ZMYM3, IFNAR1, EIF4A2, HOXA7, P2RY4, PUSL1, CEP70, FGF4, TBC1D23, STRA6, BCL2L1, TRIM55, SESTD1, SHOC2, ELMO3, RB1, ZNF207, ATP11A, TWIST2, HEATR1, CD247, TSEN2, SLC2A2, CHN2, OSBP2, AFAP1, DLGAP3, CLOCK, SUPT6H, EEIG1, CECR2, MALT1, KRT5, ST3GAL1, ZNF593, SDHAF2, RNPC3, EPS15, NKX2-6, CDK1, SOCS4, NXPH1, MBIP, KIAA1191, MAPK15, SLC22A2, CORO6, LYPLAL1, PAOX, CCDC134, SPAG6, RCAN3, LPCAT2, RAB8A, ISCA2, ATG4B, WDHD1, ARPC3, KMT2A, MBP, CRYGN, PRDM16, NAB1, TSPAN6, ABRA, HMBS, HDAC3, HMGCS1, RIN3, RASA4, BCORL1, UBN1, ADGRD1, TAF7, SDC1, ZNF143, RNASEH2B, SIX3, CYP39A1, ITGA3, ZC3HAV1, EFHD2, TXNDC17, TBC1D19, NOAZFP, ACVRL1, A1CF, IL1RN, PHF20L1, AKAP17A, UNC50, CTNNBL1, MRC1, MLX, AARS1, SERPINB2, ATP2B2, SEC31A, DNAJC10, FOXA2, CHRNA6, PRKAG2, TOP3A, CRYBB1, TPCN1, ZAR1L, CDC34, CHRM5, SRGAP2, UQCC6, FDXR, RGS19, NFYA, LASP1, GALC, GBF1, TESC, MAP1LC3B, PSPC1, ELOVL2, GORASP2, SLC29A1, PGM5, TUBB, ABCC1, TMEM38A, P4HB, WFS1, RABIF, BCL9L, VDAC1, STRIP2, DEPDC1, TAPBPL, BYSL, HAT1, OTOP2, ATP6V1G1, DDX1, XRCC2, PABPC1, PIM1, C3orf38, HLA-DPB1, NTRK2, DYNC2LI1, STAT4, BID, GIMAP1-GIMAP5, REV3L, CERK, EEF2KMT, ADTRP, PDE6B, ANKRD55, DEAF1, MRC2, ERCC3, POTEI, CNOT4, PLG, FADD, TRPC6, POLR2B, NHP2, GABRA1, MT-CO2, RC3H1, TBC1D5, FDFT1, ANO3, AP5M1, GOT1, CPQ, MAP3K3, ASNSD1, HIBADH, BCO1, PSME4, EXD2, PEX3, PHC3, METTL8, FSTL5, ABRAXAS1, MTFR2, ALDOC, WDR5, EVL, ALS2CL, DDX4, TMEM63A, SINHCAF, GP5, PLEKHM1, F13A1, TUBA1B, SLC16A9, SNX16, FN3KRP, SLC2A8, EPHB3, MMP13, FBXO39, SLC24A5, MAK16, SPRYD7, ITGB1BP2, SLC35F6, MRPL41, THBS1, LRRC28, MPST, KIAA0040, GINS1, FERRY3, KCNK13, RD3L, SLC6A7, GPT2, SERPINB4, TRIM39, RFTN1, PPP2R2D, DNASE1L3, WIPI1, C1QB, ALKAL2, TMEM125, AKR1D1, CTBS, SUZ12, TPX2, FAP, NKD1, SLAIN2, ATG5, CRYZL1, BRF2, ACOX1, SUCLG1, ACOT9, CCNB2, EXOSC8, MGAT4A, MAP3K14, NFASC, CLTCL1, PAM16, ZNF592, SLC4A1AP, GABRR1, CARD10, HYLS1, CTSO, FGD5, RPS29, LRIG2, CDK10, RPS26, DYNC1I1, HBEGF, SEPHS1, PRKAR2A, POMK, MLLT3, ASB12, DPP10, SERPINA1, NOC4L, TMC7, NOB1, OTOF, LIMD2, PAK1IP1, LRRC4C, ZNF346, SCCPDH, SNX3, TOP2B, MARVELD2, MCUR1, FCF1, MED21, LYPD6B, LZIC, ARHGAP15, DHX32, CCR2, DHX36, SCARF2, OSMR, PCGF2, TMEM68, RNF144A, TMEM97, TCEA1, TMED2, KIF23, HYKK, HHIP, OPTC, IDH3A, PHKB, ACAT1, IRX1, SLC6A14, ECT2, PLXNA2, MMP9, CDC5L, NKRF, LPAR5, FGFR1, SRBD1, CCDC117, MMADHC, LRRIQ4, COL9A3, HSDL2, ATOSA, GRK5, MGAT5B, TNNT2, FAM43B, TRIB2, GDF3, MRM2, MRPL57, FGB, ANKS1A, PHF21A, STXBP3, TENT5D, SERPINC1, FEV, ENO1, EPHX1, TMEM208, KLF10, CACNA2D1, EBF2, PELI1, DRG2, FAM177A1, ADAMTS14, CPNE1

Column: 12917_2018_1583_MOESM1_ESM.xls-Interaction_6DPI-Symbol
Caption: having a positive activation z-score of 2.0. Two genes in this pathway, LAMA4 and COL4A**1**  List of DEGs produced by edgeR for all contrasts presented in this study. (XLS 173 kb)
Genes (186): PDILT, CAMK2G, PGM2L1, NLN, CRTAC1, LRAT, C17orf67, E2F1, BCL2L1, UST, WNT16, TRMT6, CCNL2, MLST8, TPCN1, CDC23, NUP93, DLG5, CCDC59, APC2, ZNF654, IQCB1, ABCG1, PRDM16, SPMIP4, PRKCD, BCO1, AMACR, CA8, MNX1, RHOF, REV3L, ELAVL2, RAB34, MAP6, VSIG1, ACAD11, GRIA3, TMEM245, HAO2, UBQLN4, CHRNA6, RBKS, XPO7, GJC1, TBC1D20, TTLL5, DTD1, ETFA, ATP13A3, USP16, OPTC, IQCJ-SCHIP1, COL9A1, PPP1R36, FERD3L, IRX2, CBLN2, PAK1, PSAT1, MT-CYB, HCCS, MASTL, MPHOSPH10, ALDH9A1, PRPF38A, A1CF, PTPRG, STK38L, TOP3A, TNFRSF13B, ALG10, H2AC20, NXPH3, MYO1F, AKAP17A, NDUFB3, MIS12, PIM1, DCTN5, COL21A1, NTRK2, OTOR, PTGFR, HS3ST5, RCL1, WDR89, MYBPC1, MICALL2, RNF170, HYKK, ISX, OSMR, TSHR, NCKAP1, ADGRL2, RFC1, ZBTB8B, INPP5E, CLSTN2, IDH2, KCTD9, MEF2D, PAPSS1, ASAP1, DHX29, EPCAM, ICA1, RAB39B, SPRY2, AUH, DSC2, NFE2L2, RPL30, GLMN, CCDC186, OSBPL5, GNB1, KCNK13, ANKRD28, COL4A1, HPRT1, CNGA1, PIGU, TSR1, SELENBP1, CHRNA2, FGF4, MAP3K14, ACSL5, IKZF3, DUSP29, SPRY3, COMP, RNF2, SOX7, SIAH3, CNOT4, CEP43, UBAP2, CDO1, IL22, IL11RA, SEC31A, FAM114A1, ZFHX3, SLC35F1, RNF152, KALRN, FCF1, EIF4G2, NBN, GCHFR, COBL, IFT25, PCDH9, DNAJA2, FNTB, C2CD2, FAM120B, LMX1A, PDZK1, TPPP2, AHSA1, TKT, GGT1, SOCS6, SMPX, NOPCHAP1, RAB20, GALNT10, OR52R1, DACH1, ATG4B, ROMO1, AHSG, ADAMTS14, NPAT, MAP3K1, FOXO3, B4GALT1, CCR10, LAMA4, POTEI, MT-CO2, GBF1

Column: 12917_2018_1583_MOESM1_ESM.xls-Interaction_10DPI-Symbol
Caption: having a positive activation z-score of 2.0. Two genes in this pathway, LAMA4 and COL4A**1**  List of DEGs produced by edgeR for all contrasts presented in this study. (XLS 173 kb)
Genes (397): SLC12A7, HAO2, PARPBP, EIF4G2, MOG, RIT1, RAP1GDS1, TERF2IP, UBAP2, ADH5, ATG4B, FGB, CDH19, ANKS1A, HYLS1, FARP1, E2F1, ATP6V0D2, PYGB, NINJ1, RNF144A, PTRH2, REL, PPFIBP1, AKAP17A, PLXNA2, PTCHD1, EFTUD2, MARVELD2, CSPG4, MASTL, USP3, FNTB, B4GALT1, TMED8, SLC35F6, OTOR, FGF4, TENT5D, ZNF292, LSS, HGD, CEP43, CHRNA6, CCL5, CCNO, NDUFA10, VNN1, TBX2, GDAP1L1, CARD19, ITGB1, NLE1, OPN3, TAF8, BMP10, SIRT3, LLGL2, TSC22D1, NPTX2, VIL1, NPY, MAP2K6, RAB39B, MIS12, FOXP4, RPL14, DCTN5, USP16, CDO1, SELENBP1, ABCA8, DCLRE1C, PHF21A, KIAA1549, TPX2, CBFA2T3, RASEF, NFKB2, SLC9A4, GALNT10, FOLR1, GOT1, SPRYD7, RNMT, AMMECR1L, STX7, TPH2, STXBP3, CLOCK, ZC3HAV1, MALT1, RAB34, USP10, IL20RA, CCDC28B, SULF1, SLC7A1, BSN, RPS15, ZPBP2, ATG5, MRPL3, GATAD2A, CSGALNACT1, GPR161, SUMF2, RNH1, TOP3A, SRBD1, RBM12B, TTC36, OPTC, GPR85, DHRS7B, SCRN2, REV3L, CUL4B, ATP5PD, BCO1, CYP27C1, GCHFR, GRM5, VXN, PTPA, DGKB, CPQ, ACOX3, RFC1, ADAMTS17, UBE2E3, CCDC82, SIRT6, WLS, ACSS2, GORASP2, ASAH1, PTPRG, C2orf42, RIOX2, CBLN2, HIP1R, COX10, DNASE1L3, CLBA1, GNB1, APRT, SLC9A2, NXPH1, NRXN1, ANGPT2, TOP1, HYKK, POLR1F, MYCN, ABCC1, NPAT, MAP3K3, BARX2, ZMYM3, GAL3ST2, TBC1D5, TBCD, MMP13, SCCPDH, CA8, ANGPT4, PABPC4, KLF10, OC90, C17orf58, KLHL27, CHID1, PARP4, SERPINB4, PTGFR, MT-CYB, DYNC1H1, LRAT, GLYCTK, MAP3K14, NUDT4, CRIM1, ELOVL6, TYRP1, BCL2L1, MANSC1, GINS1, OSTF1, GHRHR, MT-CO2, BCORL1, PSMD5, RPS29, FBXO42, RNF152, MAN1A1, HPRT1, NSD1, PRPF3, NAB1, KCNV2, TCERG1L, TMEM141, EXOC6, ACOT2, KLHL6, RPL19, FBXO22, ATP13A3, VDAC1, CAPN6, MRM2, IL22, EPCAM, A1CF, ART1, MGST3, CCDC117, DUSP14, BCL9L, VANGL1, TRMT6, MNX1, CWH43, JMJD6, PPIP5K2, AACS, BRCC3, CARD9, EPC2, TNFRSF19, YARS1, ACSL5, ADAT1, MAPK15, MRPS18A, PLEKHM1, IQCB1, EIF5, SERAC1, IRF2BPL, WDR18, PRPF38A, SOCS5, FOXA2, CCNL2, NME6, MPHOSPH10, MTMR2, NFIC, ADAMTS15, RD3L, UPB1, CRLF3, TSR1, RNPC3, TMEM121, SBDS, HIVEP2, CNGA1, RBP5, EEF1A2, GBF1, BLVRA, SLC39A8, LPL, TTLL7, SAR1A, WNT16, DPF3, NUTF2, MBIP, NEDD1, NUP93, PAM16, PAQR8, ISX, LARGE1, MLLT1, GPATCH2L, LMO4, TLL1, MLNR, POTEI, TDP2, IQCJ-SCHIP1, ACOT9, CNP, RNFT1, IDH3A, PDE6B, MGAT5B, ASAP1, XPO7, ELAVL2, SNAPC1, CNTN2, RPAP3, CYP39A1, LRRIQ4, PPARGC1B, IKZF3, MCUR1, AUH, SRC, RPS8, CDKL2, RAB10, MED12, EIF2D, NXPH3, PLEKHM2, COL6A2, CUX2, CAMK2G, BLNK, EVI2A, MAK16, VAV3, SOX7, ACACA, FOXO3, OSMR, KCTD9, EXOC8, XRCC6, EVX2, PCGF2, PRDM16, HIBADH, TBX19, PIM1, EDAR, TRAIP, THRB, LMX1A, CRTAC1, TRIB2, ZNF236, SLC16A5, RNF166, ADORA1, DACH1, PCF11, DAAM1, CDKN2B, RCL1, TENM1, ZFPM1, CTNNBL1, ARHGEF10, POLQ, SLC25A13, PDZRN3, CCDC59, CDC23, ARHGAP42, SMPX, PRDM5, SGSM3, TRPC4, RB1CC1, HPSE, BEST3, CLUH, CLRN1, KIAA1191, GJC1, DCLRE1A, TMED10, RCAN3, BMP7, G3BP2, SETD7, CTSZ, GMPR, ABCG8, TMEM216, PEX3, ESD, COA7, CELA1, ATP2A3, PDILT, SLC30A6, CRMP1, ZDHHC5, FCF1, ARHGAP15, TECTB, MAP3K1, RIN3, AQP3, PHTF2, KIF14, POMK
